Paper: PMC5066966
Gene lists read by software from the paper's tables and supplementary files (Rummagene). Names were converted to human gene symbols, whatever the organism studied; row order is not kept.

Column: pone.0164787.s005.xlsx-Dif_Gene_S36vsK_1_5FC_FDR0_05-S3_Table_Differentially_expressed_genes_between_HepG2_2_15-CD36OE_cells_and_HepG2_2_15-Vector_cells
Caption: were identified according to these criteria, including 79 upregulated genes and 62 downregulated genes (**S3 Table**)  Differentially expressed genes between HepG2.2.15-Vector cells and HepG2.2.15-CD36OE cells.(XLSX)  Click here for additional data file
Genes (73): VCF2, KCNK10, KCNJ10, FLRT2, DDC, PLCXD1, CD36, RPS28, ODAM, C1orf56, CA9, SLC37A2, SYTL5, TNFAIP2, MINDY2, NEURL1B, MPZL3, NPIPA3, ANGPTL8, TRB, ATOH8, SRGAP2C, LCN12, SLC45A4, APOBEC3B, CNTN1, STC1, MUC6, SLC7A11, HEPHL1, NRGN, CCL20, BACE2, FAM162A, MATN3, GIPC2, APOB, RPS25, CDH16, RPL10, SLC30A7, TAGLN, LAIR2, TAMALIN, KRT38, RASSF2, S100A3, SERTAD1, HEPACAM, VWA2, EREG, NPIPA5, XPNPEP2, CRLF1, LCP1, PLA2G2A, EMP1, OGDHL, KRT75, PDZD8, BPIFB1, NBPF11, FGB, CCDC167, MB, IGDCC3, REG3A, MTLN, USP44, PRICKLE2, H4C5, PLEKHS1, GPX2

Column: pone.0164787.s005.xlsx-Dif_Gene_S36vsK_1_5FC_FDR0_05-Unnamed_12
Genes (74): SERTAD1, C1orf56, LAIR2, CDH16, SLC30A7, APOBEC3B, MINDY2, KRT38, KRT75, EMP1, NRGN, RPS25, PLEKHS1, PLA2G2A, EREG, TNFAIP2, KCNK10, NBPF11, CA9, SLC7A11, DDC, CD36, S100A3, BACE2, TRB, FAM162A, XPNPEP2, PRICKLE2, NEURL1B, APOB, SYTL5, STC1, USP44, CRLF1, MATN3, RPS28, HEPHL1, IGDCC3, NPIPA5, ATOH8, GIPC2, CCDC167, MUC6, REG3A, ODAM, CCL20, CNTN1, ANGPTL8, H4C5, RASSF2, MPZL3, TAMALIN, FGB, FKBP9, MB, HEPACAM, LCN12, MTLN, FLRT2, VCF2, TAGLN, PLCXD1, NPIPA3, LCP1, SRGAP2C, KCNJ10, PDZD8, RPL10, BPIFB1, VWA2, GPX2, OGDHL, SLC45A4, SLC37A2
